Paper: PMC11320455
Source: Rummagene, which extracts columns of genes from supplementary tables. Genes are given as human symbols even where the study used another organism, and not in the table's order.

Column: mmc1.pdf-2-Unnamed_0; mmc4.pdf-38-Unnamed_0
Genes (9): CASZ1, COL2A1, CYRIB, ESRRG, PRKG1, RASA4B, RUNX2, SEPTIN9, SIPA1L3

Column: mmc1.pdf-2-Unnamed_2; mmc4.pdf-38-Unnamed_2
Genes (9): ATG5, ATP2B2, CAMTA1, COL2A1, GRID2, HDAC4, PALLD, PRDM16, ZMIZ1
